Gene lists read by software from the paper's tables and supplementary files (Rummagene). Names were converted to human gene symbols, whatever the organism studied; row order is not kept.

Genes (14): BLM COL1A1 DICER1 FBXO11 KMT2A LCP1 NF1 NR4A3 RHOH SDHC SET STAG2 STIL TOP1
Column: 2019.nxml--Coding
Caption: the coding gene is reported to play a role in cancer are listed in **Table 1**  Coding genes from the cancer gene census that show negative correlation of expression with a proximal lncRNA in majority of cancer types, with the correlation being significant (P < 1e-5) in at least one cancer. +ρ and -ρ indicates the number of cancer types that show significant positive or negative correlation, respectively, at the P < 1e-5 level. TauC and TauL give the Tau expression specificity score while PhastconC and PhastconL indicates the phastCons 100-way sequence conservation score for the coding gene and the lncRNABLMCOL1A1DICER1FBXO11KMT2ALCP1NF1NR4A3RHOHSDHCSETSTAG2STILTOP1

Paper: PMC5982829
